Paper: PMC8381491
Gene lists read by software from the paper's tables and supplementary files (Rummagene). Names were converted to human gene symbols, whatever the organism studied; row order is not kept.

Column: 13059_2021_2464_MOESM5_ESM.xlsx-Sheet1-Symbol
Caption: luminal A breast cancer cell lines [46], and TCGA breast cancer data [36] (Fig. **5**)  Additional file 5: Supplementary Table 4. The list of differentially expressed protein-coding genes between MCF7-dCas9 cells transduced with non-targeting sgRNA control and MGAT4EP-targeting sgRNA
Genes (684): AARSD1, ABCA10, ABCB1, ABCC2, ABCC3, ABCC6, ABCC8, ACAD11, ACADL, ACCS, ACKR3, ACP3, ACSS3, ADAMTS13, ADAMTS17, ADAMTS19, AGAP6, AGBL2, AGER, AGR2, AKR1C1, AKR1C2, ALDH4A1, ALDH6A1, ALKBH6, ALPK3, AMH, AMT, ANK1, ANKRD24, ANKRD29, ANKS1B, ANO7, ANXA1, APOBEC3B, APOD, APOL3, APOL4, APOL6, APOLD1, APOM, ARC, AREG, ARHGAP26, ARHGAP30, ARHGEF10, ARHGEF25, ARHGEF4, ARHGEF9, ARMC12, ARMH1, ARTN, ASIC3, ATAT1, ATP6V0A4, ATP8B3, AUTS2, AVIL, B4GALNT1, B4GALNT2, B9D1, BBS1, BCAS3, BEND7, BEST1, BICDL2, BMP5, BMP7, BOC, BRINP3, BRSK2, BSCL2, BST2, BTN3A1, BTN3A3, BTNL9, C1QTNF12, C1R, C1S, C1orf162, C2CD4A, C2CD4C, C6orf163, CA12, CA9, CACNA1F, CACNA1I, CACNB1, CACNB4, CACNG8, CADPS2, CALB2, CALD1, CALML6, CAPN8, CAPRIN2, CAPS2, CATSPER2, CATSPERG, CAV1, CAV2, CCDC110, CCDC136, CCDC146, CCDC180, CCDC191, CCDC40, CCDC88A, CCDC88B, CCDC9B, CCNJL, CD24, CDT1, CEACAM19, CEP112, CERK, CFAP43, CFAP69, CFAP70, CFB, CGNL1, CHD5, CHRNA3, CIBAR1, CLCNKA, CLDN1, CLIC3, CLIP3, CLTCL1, CMPK2, COL11A2, COL13A1, COL16A1, COL27A1, COL28A1, COL2A1, COL4A5, COL5A1, COL5A2, COL7A1, COLEC12, COLQ, CPM, CPNE7, CPT1B, CRABP2, CRAT, CREB5, CRIP1, CRISP3, CRMP1, CSAD, CSTA, CYP1A1, CYP1B1, CYP4F22, CYP4F8, CYP4V2, DCST2, DCXR, DDX39B, DDX60, DDX60L, DEGS1, DENND3, DHX58, DMAP1, DMKN, DNAH1, DNAH14, DNAH2, DNALI1, DNASE1L2, DNHD1, DNM1, DOCK3, DOCK8, DTX3L, EBF4, ECM1, EEIG2, EFCAB13, EFEMP2, EGFL8, EGR3, EHD2, EIF4A1, EME2, EML5, EMP3, ENO3, ENOSF1, ENOX1, ENTPD8, ENTREP1, EPAS1, EPHA4, EPHA6, ERAP2, ERC2, ERO1B, F2R, F7, FAM111A, FAM171A1, FAM227A, FAM229A, FAM3B, FAS, FBP1, FBXO10, FGB, FHIT, FKBP11, FLRT3, FMNL2, FOXD4, FOXI1, FOXM1, FRMD3, FSD1, FSD1L, FTCD, FXYD6, FYN, GABBR1, GAL3ST4, GAREM2, GARNL3, GET4, GJA1, GNG13, GNGT1, GNRH1, GOLGA6L10, GOLGA6L9, GOLGA7B, GOLGA8A, GOLGA8B, GPATCH4, GPC2, GPC5, GPR135, GPR173, GPR68, GPRASP1, GRB10, GRIK3, GSDMB, GSTM2, GSTM3, GTPBP2, H3C10, HAP1, HAUS7, HCN4, HELZ2, HERC5, HERC6, HES1, HGFAC, HLA-DMA, HLA-DRB1, HLA-DRB5, HLA-F, HMCN1, HMGCLL1, HOXB9, HPGD, HPX, HRH3, HYPK, ICAM5, ID1, IFI27, IFI44, IFI44L, IFI6, IFIH1, IFIT1, IFIT2, IFIT3, IFIT5, IFITM1, IFITM10, IGF2BP1, IGFBP3, IGSF1, IL15RA, IL18BP, IL24, IL6R, INHBE, INSYN1, INTS3, IRF7, IRF9, ISG15, ISG20, ITGA10, ITGA5, ITGAM, ITGB6, ITPRID1, ITPRIP, IZUMO1, JAKMIP3, JCAD, KBTBD11, KCNAB3, KCNC3, KCNC4, KCND1, KCND3, KCNF1, KCNH3, KCNJ14, KCNJ8, KCNMB3, KCNQ5, KIF18A, KIF5C, KITLG, KLF2, KLF7, KLHDC7B, KLHL5, KNDC1, KRT15, KRT7, KRT86, KRTAP4-1, KRTCAP2, KSR1, L1CAM, L3MBTL1, LAG3, LARP6, LCN12, LEMD1, LENG8, LGALS3BP, LIN7A, LMCD1, LMO1, LMTK1, LOXL2, LRRC2, LSMEM1, LTBP2, LY6G5B, LYAR, LYSMD4, MAB21L4, MACC1, MAFF, MALRD1, MAMDC4, MAP1B, MAP1LC3B2, MAP4K1, MAPK10, MAPK15, MARCKS, MATR3, MCF2L, MCOLN3, MDGA1, MDGA2, MEIS3, MFSD2A, MGP, MICAL1, MLXIPL, MNMIP1, MROH6, MRPL38, MSANTD1, MSH5, MSLN, MST1, MT-ATP6, MT-ATP8, MT-CO1, MT-CO2, MT-CO3, MT-CYB, MT-ND4, MT-ND4L, MT-ND5, MT-ND6, MT1F, MT2A, MUC5B, MYEOV, MYH3, MYO16, MYO1D, MYRF, MZF1, NABP1, NAPRT, NAV2, NCAM2, NDUFV2, NECAB2, NEIL1, NEURL1, NEURL1B, NEXMIF, NIBAN1, NKD2, NLGN3, NME1-NME2, NMI, NOD2, NOL12, NOP56, NOS3, NOX5, NPB, NPIPB15, NPIPB5, NPL, NPR3, NPW, NPY1R, NPY5R, NR5A2, NRBP2, NRCAM, NRGN, NTF4, NTN1, NTSR1, OAS1, OAS2, OAS3, OASL, ODAD1, ONECUT1, OPTN, OSCAR, OSGIN1, PABPC1L, PABPN1L, PAK1, PAM16, PAQR6, PARP10, PARP12, PARP14, PARP8, PARP9, PATL2, PC, PCBP3, PCCA, PCDH10, PCDH19, PCDH7, PCDHB4, PCOLCE2, PCP2, PCSK4, PCSK9, PDE4B, PDE4C, PDIA2, PDLIM3, PGM2L1, PGR, PHF21B, PHYKPL, PILRA, PIM1, PLA2G3, PLA2G4C, PLAGL1, PLD1, PLEKHA4, PLEKHF1, PLEKHG1, PLEKHG4B, PLEKHH2, PNISR, PNN, POU6F1, PPFIA4, PPP1R1C, PRICKLE4, PRKCG, PROB1, PROCA1, PRRT1, PRSS23, PRSS53, PSD, PTCH2, PTGES, PTPDC1, PTPN21, PTPRG, PVALB, PWWP3B, PYGL, QRICH2, RAB32, RAB36, RAB6B, RABL2A, RAMP1, RAP1GAP, RAPGEF3, RAPGEF5, RASGRP1, RASL10B, RBM15, RBMS2, RDH5, REC8, REL, RELB, RGS11, RHBDL1, RHCG, RIGI, RIMS2, RIN2, RMI2, RNF180, RNF207, RNF39, ROBO3, RPL36A, RRM2, RSAD2, RSKR, RUNDC3B, RUNX2, S100A8, SAMD9, SASH1, SAXO4, SAXO5, SCN1B, SCN4A, SCNN1D, SCNN1G, SCUBE3, SDK2, SEC31B, SEMA6A, SEPTIN5, SERPINB8, SGMS2, SH2D5, SHANK1, SHFL, SHH, SIDT1, SLC13A3, SLC14A1, SLC16A14, SLC16A5, SLC22A15, SLC22A31, SLC25A27, SLC2A11, SLC37A2, SLC4A3, SLC9A5, SLCO5A1, SLFN5, SLITRK6, SMAD9, SNTB1, SNX15, SORCS2, SP100, SP110, SPAG4, SPATA24, SPEG, SPNS1, SPOCD1, SPRED3, SPTSSB, SRGAP2C, ST3GAL2, ST3GAL5, ST6GALNAC2, ST6GALNAC5, STAC3, STARD4, STKLD1, STRIP2, STX1B, SULF1, SYNGR4, SYNM, SYNPO2L, SYT12, SYT8, TAGLN, TBKBP1, TCAF2, TCHH, TENM3, TES, TESK2, TEX14, TEX22, TFAP2E, TFF3, TGFB2, TGFB3, THBS3, THBS4, TIAM1, TMEM106A, TMEM178A, TMEM40, TMEM63C, TMEM91, TMPRSS3, TMT1A, TMTC3, TNFRSF11B, TNFRSF25, TNIK, TNNT2, TPM2, TRAF1, TRIB2, TRIM14, TRIM21, TRIM22, TRIM47, TRIML2, TRPM5, TRPV3, TRPV6, TSNAXIP1, TTC21A, TTLL3, TTLL7, TUBB2B, TUBB4A, U2AF1, UBA7, UBAP1L, UBE2G2, UGT2B15, UNC13A, UNC13D, UNC5B, UPK1A, UPK2, UPK3B, VANGL2, VOPP1, VWCE, WAS, WDR27, WDR76, WIPF1, WNK4, WTIP, XAF1, YJEFN3, ZCWPW1, ZDHHC11B, ZMAT1, ZNF155, ZNF226, ZNF234, ZNF385B, ZNF541, ZNF670, ZNF695, ZNF704, ZNF711, ZNF789

Column: 13059_2021_2464_MOESM3_ESM.xlsx-ParentGene-Neg-Unnamed_0; 13059_2021_2464_MOESM3_ESM.xlsx-ParentGene-Pos-Unnamed_0
Caption: To identify the genes that are essential to cell fitness, we used MAGeCK [**3**]  Additional file 3: Supplementary Table 2. The CRISPRi screen results for individual pseudogenes and parent genes in MCF7 cells, including the positive and negative selection information about pseudogene/parent genes as well as the significant negatively selected sgRNAs that may have putative off-target effect on pseudogene/parent gene hits
Genes (377): ABCE1, ACTB, ACTG1, AHCTF1, AK4, AMZ2, ANO7, ANP32B, ANXA2, API5, ARF3, ARMC10, ARPC3, ASNS, ATF4, ATP5PB, B3GNT5, BAK1, BANF1, BMS1, BNIP3, BRI3, BTF3L4, BTN2A1, C1GALT1C1, CA5B, CACYBP, CALM2, CBX3, CCT6A, CCT8, CD24, CD99, CDC20, CDC26, CDC42, CEP170, CFL1, CHCHD2, CIAO2A, CKS1B, CLUH, COX17, COX20, COX6C, COX7C, COXFA4, CTDNEP1, CYCS, DAZAP2, DFFB, DGKZ, DNAJC19, DPY19L1, DSTN, DTX2, DUSP5, DUSP8, DYNC1I2, DYNLL1, EEF1A1, EEF1B2, EEF1D, EEF1E1, EEF2KMT, EIF1AX, EIF2S2, EIF3E, EIF3F, EIF4A1, EIF4B, EIF4E, EIF4H, ELOC, ENSA, EWSR1, FABP5, FAM133B, FAM3C, FANCD2, FCF1, FKBP9, FLNC, FNBP1, FOXO3, FRG1, FTH1, FTL, GAPDH, GBA1, GCSH, GEMIN8, GGCT, GLUD1, GLUD2, GMPS, GNAQ, GOLGA2, GPS2, GPX1, GUSB, H3-3A, H3-3B, HAUS6, HDGF, HERC2, HMGA1, HMGB1, HMGN1, HMGN2, HMGN3, HNRNPA1, HNRNPA3, HNRNPC, HNRNPK, HNRNPL, HNRNPU, HSP90AB1, HSPA8, HSPB1, HSPD1, HTATSF1, IDS, IMPDH2, IPO5, IPO7, ISCA1, KGD4, KMT2C, KMT5A, KRT18, KRT7, KRT8, LARP1, LDHA, LRRC37B, LRRFIP1, LSM12, MAP2K2, MCTS1, MEIS3, METTL15, MFAP2, MICOS10, MIPEP, MORF4L1, MPHOSPH8, MPRIP, MRPS10, MRPS31, MST1, MT-ND1, MT1X, MT2A, MTMR12, MTRF1L, MUC20, MXRA7, NACA, NAMPT, NAP1L4, NDUFV2, NECTIN2, NKAP, NMRAL1, NOC2L, NPM1, NRBF2, NTAN1, NUDT16, NUS1, ODAD2, P2RX6, PA2G4, PABPC1, PARG, PARL, PCBP2, PCNP, PDAP1, PDCL3, PDIA3, PFN1, PGAM1, PHF10, PHF2, PHKA1, PIN4, PKD1, PLEKHA8, PMS2, PNRC2, POLRMT, PPIA, PPP1R14B, PRDX1, PRELID1, PRR13, PRSS3, PSMA6, PSMC1, PSMC2, PSMC5, PSMC6, PSPH, PTEN, PTGES3, PTMA, RAB1B, RABGEF1, RALGAPA1, RAN, RBBP4, RBMS2, RCN1, RHOQ, RHOT1, RNF216, RNF5, RNPS1, ROCK1, RP9, RPL10, RPL10A, RPL12, RPL13, RPL13A, RPL14, RPL15, RPL17, RPL18A, RPL19, RPL21, RPL23, RPL23A, RPL24, RPL26, RPL27A, RPL29, RPL3, RPL30, RPL31, RPL32, RPL35, RPL36A, RPL36AL, RPL37, RPL38, RPL39, RPL4, RPL41, RPL5, RPL6, RPL7, RPL7A, RPL9, RPLP1, RPS10, RPS11, RPS12, RPS13, RPS14, RPS15, RPS15A, RPS18, RPS2, RPS20, RPS21, RPS23, RPS24, RPS26, RPS27, RPS27A, RPS28, RPS29, RPS3A, RPS4X, RPS7, RPS8, RPS9, RPSA, RPSA2, RRN3, SARNP, SBDS, SCML2, SDAD1, SDHA, SDHC, SEC14L1, SEC61B, SEC63, SEPTIN7, SERBP1, SET, SIMC1, SKP1, SLC25A33, SLC35E1, SMG1, SMPD4, SMS, SNRPB2, SNRPD1, SNRPE, SNRPF, SNRPG, SNX25, SPC25, SPCS2, SRP9, SRRM1, SRSF6, SSR4, ST13, STIP1, SUGT1, SUMO1, SUMO2, SUMO3, SUZ12, SYNCRIP, TAGLN2, TBCA, TCEA1, TECR, THAP5, THOC3, TLE1, TLK2, TM9SF2, TMA7, TMEM183A, TMSB10, TMSB4X, TOB2, TOMM20, TOMM40, TPI1, TPM3, TPM4, TPT1, TTC3, TUBA1C, TUBB, TUBB8, TUFM, TWF1, TXN, UBA52, UBB, UBE2C, UBE2F, UBE2H, UBE2Q2, UBE2S, UBE2V1, UQCRFS1, USP24, VDAC1, WBP1L, WTAP, XRCC6, YBX1, YWHAZ, ZNF138, ZNF184, ZNF28, ZNF322, ZNF37A, ZNF420, ZNF777, ZNF816, ZNRF2, ZSCAN12, ZSCAN20, ZSCAN31

Column: 13059_2021_2464_MOESM3_ESM.xlsx-ParentGene-Neg-lgeneName; 13059_2021_2464_MOESM3_ESM.xlsx-ParentGene-Pos-lgeneName
Genes (163): ABCE1, ACTG1, AMZ2, ANXA2, ARMC10, ASNS, ATP5PB, BANF1, BRI3, BTF3L4, CBX3, CCT6A, CDC20, CDC26, CEP170, CFL1, CIAO2A, CKS1B, CLUH, COXFA4, CTDNEP1, DFFB, DNAJC19, DSTN, DTX2, DUSP8, DYNLL1, EEF1A1, EEF1B2, EEF1D, EEF2KMT, EIF4B, EIF4E, ELOC, EWSR1, FABP5, FANCD2, FCF1, FKBP9, FNBP1, FRG1, FTH1, GAPDH, GLUD1, GOLGA2, H3-3A, H3-3B, HDGF, HMGB1, HMGN3, HNRNPA1, HNRNPA3, HNRNPK, HNRNPU, HSPD1, IMPDH2, KMT2C, KRT18, KRT7, KRT8, LRRC37B, METTL15, MFAP2, MICOS10, MIPEP, MORF4L1, MPRIP, MST1, MXRA7, NAMPT, NAP1L4, NMRAL1, NPM1, NUDT16, ODAD2, P2RX6, PARG, PARL, PDAP1, PDIA3, PFN1, PGAM1, PHF10, PKD1, PLEKHA8, PMS2, PPP1R14B, PRELID1, PSMC2, PSMC5, PSPH, PTEN, RAB1B, RABGEF1, RALGAPA1, RBBP4, RCN1, RHOQ, RHOT1, RNF5, RNPS1, RPL10, RPL12, RPL15, RPL21, RPL23A, RPL31, RPL35, RPL36A, RPL36AL, RPL4, RPL6, RPL7, RPL7A, RPL9, RPS18, RPS2, RPS20, RPS21, RPS23, RPS26, RPS27A, RPS28, RPS29, RPS8, RPS9, RRN3, SARNP, SBDS, SDAD1, SDHA, SDHC, SEC61B, SEC63, SEPTIN7, SLC35E1, SMG1, SMPD4, SNRPB2, SNRPF, SNX25, SPCS2, SSR4, ST13, SUGT1, TECR, THAP5, TLE1, TM9SF2, TMA7, TOMM40, TPM4, TPT1, TTC3, TUBA1C, TUFM, UBE2H, UQCRFS1, VDAC1, WTAP, XRCC6, ZNF28, ZNF420
